Source: Rummagene, which extracts columns of genes from supplementary tables. Genes are given as human symbols even where the study used another organism, and not in the table's order.

Genes (8): ACTA1, CALD1, CCR10, DES, MYO1B, NOTCH1, PDGFB, PDGFRB
Column: 41598_2023_37266_MOESM1_ESM.pdf-2-Histology
Caption: markers was extracted16. No significant up-regulation of these 17 genes were observed (Supplementary Fig. **S1**)  Supplementary Figures

Genes (8): GAL, MAST1, NRSN1, NRXN1, PTPRN, RGS8, RIC3, STMN2
Column: 41598_2023_37266_MOESM1_ESM.pdf-3-HClust
Caption: markers was extracted16. No significant up-regulation of these 17 genes were observed (Supplementary Fig. **S1**)  Supplementary Figures

Genes (34): ADAM30, ADCY1, ALMS1, AP2M1, BDP1, CCPG1, CKAP2, CNTNAP2, CTTNBP2, DNAH12, DNAH7, DNAH8, DST, EEF2, FBXO34, FSIP2, HMCN2, HNRNPF, HSPG2, HYDIN, KDM1A, KMT2D, LRRIQ1, MKI67, MUC5B, NEB, OR13D1, PPM1E, SAFB, STT3A, TRPM7, TTN, UBQLN3, VPS52
Column: 41598_2023_37266_MOESM1_ESM.pdf-5-ZNF398
Caption: markers was extracted16. No significant up-regulation of these 17 genes were observed (Supplementary Fig. **S1**)  Supplementary Figures

Genes (819): A1BG, ABCA4, ABCA5, ABCB11, ABCG4, ABI3BP, ABLIM2, ABTB1, ACKR4, ACOD1, ACP7, ACTBL2, ACTC1, ACTL6B, ADAM23, ADAM28, ADAMTS18, ADAMTS5, ADAMTSL5, ADCYAP1R1, ADGRA1, ADGRG1, ADGRG4, ADM5, ADRB3, AGR2, AK5, AKAP12, ALDH1A2, ALDH1L1, ALPK2, AMPD1, ANKS1B, ANO4, ANO9, AP1M2, AP3B2, APC2, APOD, AQP8, ARHGAP21, ARHGAP45, ARHGEF16, ARHGEF26, ARK2C, ARMH1, ARPP21, ARSI, ASB14, ASB2, ASPG, ASPHD1, ASTN2, ATCAY, ATP2A1, ATP2B2, ATP4A, ATP8A2, AURKC, AZIN2, B3GALT1, B3GALT2, B3GAT1, BAIAP3, BCL2L14, BDNF, BEX3, BEX4, BEX5, BHLHA15, BICD1, BIRC3, BLK, BMPER, BMPR1B, BMX, BRINP2, BRME1, BSN, BTLA, BTNL2, C14orf132, C1QL4, C1QTNF12, C1QTNF7, C20orf204, C3, C6, C8orf88, CA2, CA4, CACHD1, CACNA1A, CACNA1D, CACNA1H, CACNG2, CACNG7, CALB2, CALY, CAMKV, CAPN14, CAPN9, CARMIL3, CASP14, CASQ2, CBLN1, CCBE1, CCDC116, CCDC160, CCDC167, CCDC180, CCDC68, CCDC85A, CCL1, CCL3, CCL4, CCL5, CCR4, CCR6, CCR7, CD177, CD244, CD27, CD28, CD34, CD3D, CD3E, CD3G, CD5, CD6, CD69, CD79B, CD8A, CDC42BPG, CDH19, CDKL1, CDSN, CEACAM16, CELF2, CELF3, CELF5, CELSR3, CES5A, CFAP100, CFAP221, CFAP251, CFAP46, CFAP65, CFAP69, CFAP74, CFAP77, CHL1, CHRDL1, CHRM1, CHRM3, CHRM4, CHRNA1, CHRNA4, CHRNB2, CHRNB4, CHST4, CIMAP1C, CKMT2, CLCA1, CLDN4, CLEC1B, CLEC2B, CLEC2D, CLEC3A, CLEC3B, CLIC3, CLNK, CLU, CLUL1, CLVS1, CLVS2, CMA1, CMKLR2, CNBD1, CNKSR2, CNN1, CNRIP1, CNTN3, COL11A1, COL12A1, COL17A1, COL22A1, COL24A1, COL2A1, COL6A5, CORIN, COX6A2, CPA3, CPLX1, CPLX3, CPNE7, CPNE9, CPZ, CRACR2B, CREB3L3, CRIP3, CRMP1, CRYBA2, CSF2, CSF3R, CST7, CSTA, CTLA4, CTNNA2, CTSE, CTXN1, CXCL10, CXCL11, CXCL12, CXCL13, CXCR2, CXCR3, CXCR5, CXCR6, CYP1B1, CYP27A1, DACT2, DAPP1, DBX2, DCDC1, DDX25, DHH, DHRS9, DIRAS1, DISP2, DLGAP3, DNAH3, DNAH5, DNAI3, DNASE1L3, DOC2A, DPEP1, DPYSL4, DPYSL5, DRAXIN, DRC11, DRC5, DRC7, DRGX, DSCAM, DSG1, DSP, DYDC1, DYDC2, EBF2, ECE2, EDN3, EFEMP1, EGR2, EHF, ELAVL3, ELF3, EMILIN3, EMX2, ENTPD2, EOMES, EPHA3, EPN3, EPS8L3, ERICH2, ERICH3, ERMAP, ERN2, ESPN, F2RL1, F2RL2, FAM110C, FAM133A, FAM162B, FAM177B, FAM180B, FAM216B, FANCC, FASLG, FBXL16, FBXW7, FCRL1, FCRL4, FCRL5, FCRLA, FFAR4, FGD6, FGF19, FGF5, FGFBP1, FGFR2, FGL1, FIBCD1, FMN2, FMO2, FOXA3, FOXD3, FOXI2, FOXN1, FREM1, FSD2, FST, G0S2, GABRA2, GAD1, GAL, GAL3ST3, GALNT15, GALR2, GARNL3, GAS2, GATB, GBP6, GDA, GDAP1, GDAP1L1, GDF10, GDNF, GDPD2, GFY, GIMAP4, GJB6, GLP1R, GNAO1, GPC3, GPER1, GPR132, GPR171, GPR18, GPR33, GPR37, GPR84, GPX2, GRHL3, GRID2IP, GRIFIN, GRIK2, GRIN1, GRM4, GRM8, GRPR, GRTP1, GSDMA, GSG1L, GYPA, GZMK, HAND2, HAPLN4, HAS1, HBEGF, HCN3, HDC, HECW1, HHIP, HIF3A, HLA-DQB1, HOXD10, HOXD11, HOXD12, HPCA, HPD, HRH3, HS3ST3B1, HS3ST5, HSD11B1, HSD17B14, HSH2D, HSPB3, HTR2A, HTR2B, ICOS, IDO1, IFNG, IGF2BP1, IKZF3, IL12B, IL12RB1, IL13RA2, IL15RA, IL17B, IL17REL, IL20RB, IL21R, IL23R, IL2RG, IL36RN, IL7R, IMPG1, INA, INCA1, IRF6, IRX4, ITGAE, ITGB6, ITK, IZUMO4, JAKMIP2, JCHAIN, KBTBD13, KCNAB3, KCNH2, KCNH5, KCNIP4, KCNJ3, KCNJ9, KCNK10, KCNN1, KCNQ2, KCNS2, KCNT2, KCTD4, KIAA0319, KIF12, KIRREL2, KLC3, KLF1, KLK10, KLK13, KLRD1, KLRF1, KLRK1, KMO, KRT14, KRT18, KRT222, KRT27, KRT75, KRT80, L1CAM, LAMB4, LAT, LAX1, LBX1, LGI2, LGR5, LHFPL4, LIN7A, LINGO2, LMNTD2, LMTK1, LNX1, LPCAT2, LRG1, LRRC74B, LRRIQ3, LRRN1, LRRN3, LTA, LTBP1, LY6G6C, LY6G6D, LY6H, LYPD3, LYZ, MAB21L2, MACC1, MAL, MAL2, MAMLD1, MAP6, MAP7D2, MAPK10, MAPK4, MAPK8IP2, MASP1, MAST1, MATN4, MCF2L2, MCOLN2, MEGF11, MEGF6, MELTF, MESP1, MESP2, MFRP, MGMT, MGST1, MITF, MLPH, MMP24, MMP27, MMP7, MMP9, MPPED2, MPZ, MS4A1, MS4A2, MT3, MTMR7, MUC20, MUC4, MUSK, MYB, MYBPC1, MYBPC2, MYH14, MYLK2, MYO3B, MYOC, MYOM3, MYOZ1, MYOZ3, MZB1, NAGS, NCAN, NDST4, NEFH, NEFL, NEFM, NFASC, NHLH2, NIPAL4, NKAIN2, NKAIN4, NKX2-2, NKX2-3, NLRP13, NMUR2, NOX5, NPAS1, NPL, NPNT, NPPA, NPPC, NPTX1, NR0B1, NRSN1, NRXN1, NRXN2, NSG2, NT5C1A, NTF4, NTSR1, NTSR2, NUAK2, NUDT2, NWD1, NYAP2, ODF2L, OGDHL, OGN, OLIG2, OPALIN, OPRK1, OPTC, OR10J4, OSBP2, OTOR, P2RX2, P2RY10, PADI1, PADI3, PAK5, PAPLN, PBX1, PCBP3, PCDH9, PCK1, PCP2, PCSK2, PDCD1, PDIA2, PDLIM3, PENK, PEX5L, PGBD5, PI3, PIGR, PIP5K1B, PIR, PKP1, PLA2G4E, PLAC8, PLEKHB1, PLEKHG6, PLIN4, PLPPR2, PLPPR3, PLPPR4, PNPLA5, POF1B, PON3, POU2AF1, POU3F1, PPFIA3, PPP1R1B, PPP2R2C, PPP4R4, PRF1, PRLHR, PRLR, PROM1, PROX1, PRPH, PRR19, PRSS8, PRUNE2, PRXL2B, PSD, PTGDS, PTPRN, PTPRN2, PTPRR, PTPRZ1, PVRIG, PYGM, RAB19, RAB25, RAB39A, RAD9B, RADX, RAPGEF5, RAPSN, RASEF, RASGEF1C, RBP5, RBPJL, RDH12, RDH8, RETN, RGN, RGS8, RHCG, RHOV, RIC3, RIIAD1, RIMS3, RIOX2, RIPK4, RIPOR3, RNF112, RNF207, RNF208, ROBO2, ROBO3, RORC, RPS6KL1, RRAD, RSPO1, RTBDN, RUBCNL, RUNDC3A, RXRG, S100A14, S100A2, S1PR4, SAA1, SACK1B, SARM1, SCAI, SCART1, SCD, SCG2, SCG3, SCN1A, SCN7A, SCX, SELE, SELENOP, SELL, SEMA5A, SEPTIN1, SERPINB12, SERPINI1, SEZ6L2, SFN, SFRP1, SGK2, SGSM1, SH2D1A, SH2D2A, SH3GL2, SH3RF2, SH3YL1, SHC3, SHISA3, SHISA9, SIAH3, SIM2, SIX1, SIX2, SKAP1, SLAMF1, SLAMF6, SLAMF7, SLC12A3, SLC13A5, SLC15A2, SLC16A8, SLC18A2, SLC1A2, SLC1A6, SLC22A15, SLC22A3, SLC24A2, SLC25A47, SLC26A1, SLC35F2, SLC4A10, SLC5A11, SLC6A11, SLC6A4, SLC7A4, SLC9A3, SLC9B1, SLCO1C1, SLIT1, SLITRK5, SLITRK6, SMCO3, SMIM5, SMPD3, SNCA, SNTG2, SNX32, SOHLH1, SOX10, SOX18, SOX8, SP5, SPAG17, SPATA21, SPIDR, SPIRE2, SPOCK1, SPP2, SRRM3, STAB2, STAP2, STEAP2, STEAP4, STMN2, STMN3, STMN4, STPG1, SULT4A1, SUSD5, SYCE1, SYCP2, SYNPO2L, SYP, SYT14, SYT3, SYT5, TACR1, TAFA3, TEK, TESMIN, TEX15, TGM2, THBD, THBS4, THEMIS, TIGIT, TJP3, TLL2, TMEM116, TMEM130, TMEM132C, TMEM145, TMEM171, TMEM198, TMEM89, TMPRSS11E, TMPRSS9, TNFAIP6, TNFRSF13B, TNFRSF17, TNFRSF19, TNFRSF4, TNFRSF8, TNFRSF9, TNFSF15, TNK1, TNNI3, TNNI3K, TNR, TNS4, TNXB, TRAT1, TRIM29, TRIM55, TRIM6, TRIM9, TRPM6, TRPV6, TST, TTC12, TTC29, TTLL9, UBASH3A, UCP3, UNC13A, VGF, VILL, VIT, VPREB3, VSTM2A, VSTM2L, VXN, WDR17, WDR72, WIF1, WNT10B, WNT4, WNT7A, WT1, XCR1, XKR5, YDJC, ZAP70, ZBTB16, ZC3H12D, ZMAT4, ZNF185, ZNF536, ZNF835, ZPLD1, ZYG11A
Column: 41598_2023_37266_MOESM2_ESM.xlsx-Table_S2-Unnamed_1
Caption: these reads were mapped against CanFam3.1 genome to obtained gene expression data (Supplementary Table **S1**)  Supplementary Tables

Genes (316): ABCC4, ABHD11, ABHD13, ACHE, ACOD1, ACTL6B, AGFG2, AKAP11, ALG11, ALKBH4, ANK2, ANKRD10, AP1S1, AP4M1, ARGLU1, ARHGAP22, ARHGEF7, ATP11A, ATP4B, ATP7B, AUTS2, AZGP1, BAZ1B, BCL7B, BORA, C1orf35, CAB39L, CALN1, CARS2, CBY2, CCDC122, CCDC70, CCL24, CCL26, CCT6A, CDADC1, CDC16, CHAMP1, CHCHD2, CLDN10, CLDN15, CLDN3, CLDN4, CLIP2, CLN5, CLYBL, CNMD, CNPY4, COG3, COL4A1, COL4A2, COMMD6, COPS6, CPB2, CPSF4, CRCP, CUL4A, CUX1, CYSLTR2, DCT, DCUN1D2, DGKH, DIAPH3, DIS3, DNAJC15, DNAJC3, DNAJC30, DOCK9, DTX2, DZIP1, EBPL, EDNRB, EFNB2, EIF4H, ELF1, ELN, ELOF1, ENOX1, EPHB4, EPO, ERICH6B, ESD, F10, F7, FABP2, FAM216B, FARP1, FBXL3, FBXO24, FGF14, FIS1, FKBP6, FNDC3A, FZD9, GAL3ST4, GALNT17, GAS6, GGACT, GIGYF1, GJC3, GNB2, GPALPP1, GPC2, GPC5, GPR18, GPR180, GPR183, GRK1, GRTP1, GTF2I, GTF2IRD1, GUK1, GUSB, H2AC25, H2BC26, HIP1, HSPB1, IBA57, IFT22, INTS6, IPO5, IRS2, ITGBL1, ITM2B, JMJD4, KCNRG, KCTD12, KCTD4, KLF5, KLHL1, KPNA3, LAMP1, LAMTOR4, LAT2, LCP1, LIG4, LIMK1, LMO7, LPAR6, LRCH1, LRCH4, LRRC18, LRRC63, LRWD1, MAPK8, MBNL2, MCF2L, MCM7, MED4, MEPCE, METTL14, METTL21C, METTL27, MLXIPL, MOGAT3, MOSPD3, MRPL55, MTRF1, MYCBP2, MYL10, MYO16, MYOZ2, MZT1, NAA16, NALCN, NALF1, NAXD, NCF1, NDFIP2, NDST3, NDST4, NDUFB6, NDUFS4, NIPSNAP2, NSUN5, NUDT15, NUFIP1, NUPR2, NYAP1, OBI1, OLFM4, OR11L1, OR13G1, OR2AE1, OR2AK2, OR2L13, OR2W3, OR6F1, ORAI2, OXGR1, PCCA, PCDH17, PCDH9, PCID2, PCOLCE, PDE5A, PHF11, PHKG1, PIBF1, PLOD3, POGLUT2, POP7, POR, PPP1R35, PRKRIP1, PRSS12, PRSS38, PSMC6, PSPH, PTPN20, RAB20, RABGEF1, RAP2A, RASA3, RB1, RBM26, RCBTB1, RCBTB2, RCC1L, RFC2, RHBDD2, RNASEH2B, RPL37, RUBCNL, SAP25, SBDS, SCEL, SEC24D, SERP2, SERPINE1, SERPINE3, SETDB2, SH2B2, SIAH3, SLAIN1, SLC10A2, SLC12A9, SLC15A1, SLC25A30, SLC9D1, SLITRK1, SLITRK5, SLITRK6, SOX1, SPRY2, SPRYD7, SRRM3, SRRT, SSC4D, STAG3, STK24, STX1A, SUCLA2, SUMF2, SYNPO2, TAF6, TBC1D4, TBL2, TEX29, TEX30, TFDP1, TFR2, TGDS, TM9SF2, TMEM120A, TMEM248, TMEM255B, TMEM270, TMTC4, TNFSF11, TNFSF13B, TPP2, TPST1, TPT1, TRAM1L1, TRAPPC14, TRIM11, TRIM13, TRIM17, TRIM4, TRIM58, TRIP6, TSC22D1, TSC22D4, TUBGCP3, UBAC2, UBE2E2, UCHL3, UGGT2, UGT8, UPF3A, UPK3B, USP53, VGF, VPS37D, VWA8, WBP4, WDFY2, WNT3A, WNT9A, YWHAG, ZBED8L, ZC3H13, ZCWPW1, ZIC2, ZIC5, ZKSCAN1, ZKSCAN5, ZNF3, ZNF394, ZNF655, ZNF789, ZNHIT1, ZP3, ZSCAN21, ZSCAN25
Column: 41598_2023_37266_MOESM2_ESM.xlsx-Table_S7-Unnamed_3
Caption: these reads were mapped against CanFam3.1 genome to obtained gene expression data (Supplementary Table **S1**)  Supplementary Tables

Genes (309): AASDH, ADGRL3, AGMO, AGO2, AKAP11, ALG11, ALYREF, ANKMY2, ANKRD10, ANKRD17, ANLN, ANXA13, AP4M1, ARB2A, AREG, ARGLU1, ARHGAP39, ARHGEF7, ARL6IP6, ARRDC3, ARSK, ASNSD1, ATAD2, ATP11A, ATP6V1C1, ATP7B, AVL9, AZIN1, BAHCC1, BDH1, BORA, BRF1, BTBD6, BZW2, CAB39L, CARS2, CASD1, CASKIN2, CAST, CAV1, CAV2, CBX2, CCDC14, CCDC57, CDCA4, CDR2L, CEP135, CGGBP1, CHCHD2, CHIC2, CHMP6, CHRAC1, CHRNA5, CLDN12, CLN5, CLOCK, CNPY4, COG3, COL28A1, COL5A2, COMMD5, COMMD8, COPS6, COX18, CPED1, CPN2, CPSF1, CPSF4, CRCP, CTHRC1, CTTNBP2, CWC22, CYC1, DCAF13, DCK, DCUN1D2, DCUN1D4, DENND3, DERL1, DGAT1, DIS3, DNAJC10, DPY19L1, DRC9, DSCC1, DZIP1, EFNB2, ESD, EXOC1, EXT1, FAM3C, FAM91A1, FBXO32, FDXR, FIP1L1, FRYL, FZD1, GABRA4, GABRG1, GALK1, GCC1, GIN1, GLS, GNB2, GNPDA2, GPAA1, GPALPP1, GPR85, GPT, GSDMD, GTPBP10, GUF1, HERPUD2, HOXA10, HOXA11, HOXA5, HOXA6, HOXA9, IBA57, IGFBP7, ING3, INPP1, INTS6, IPO5, IREB2, ITGA4, ITGAV, ITGB5, ITM2B, JMJD4, JMJD6, KCNQ3, KCTD8, KHDRBS3, KLF10, KLHL7, KPNA3, KRIT1, LRP12, LRRC14, LRRC15, LSG1, LSM8, MALSU1, MATCAP2, MBNL2, MCRIP1, MDFIC, MED4, MELTF, METTL14, MFSD11, MIOS, MOB1B, MOSPD3, MRPL13, MRPS7, MTBP, MTERF1, MTHFD2L, MTURN, NAT9, NAXD, NCALD, NCBP2, NDRG1, NDST4, NEMP2, NFXL1, NOA1, NPLOC4, NPY, NRBP2, NUDCD1, NUDT12, NUDT15, NUFIP1, OCIAD1, OCIAD2, ORAI2, OSR2, OTULIN, OXR1, P4HB, PABPC1, PCCA, PCID2, PCOLCE, PGS1, PIBF1, PLEC, POLR2B, POLR3G, PON2, POP7, POT1, PPAT, PPBP, PPIP5K2, PPP1R2, PRPSAP1, PRSS38, PTK2, PUF60, QRICH2, RAD21, RAP2A, RASL11B, RB1, RBFOX3, RBM26, RBM48, RCBTB2, RCC1L, RECQL5, REEP5, RIF1, RNASEH2B, RNF139, RNF157, RNF19A, RRM2B, SAMTOR, SAP25, SAP30BP, SBDS, SCRIB, SERINC5, SETDB2, SGCB, SHARPIN, SKAP2, SLAIN2, SLC25A30, SLC25A32, SLC25A40, SLC26A11, SLC30A9, SLC38A10, SLC38A12, SLC4A4, SLC9D1, SNX13, SP4, SPRYD7, SQLE, SRD5A3, SRI, SRP68, SRP72, SRRT, SSC4D, ST3GAL1, STK24, STK3, STX1A, SUCLA2, TAF2, TAX1BP1, TBC1D31, TES, TEX22, TGDS, TIGD5, TK1, TM9SF2, TMEM165, TMEM168, TMEM33, TMEM65, TMEM94, TNRC6C, TONSL, TPP2, TPT1, TRIM13, TRIP6, TRPS1, TUBGCP3, UBA6, UBAC2, UBE2O, UBR5, UCHL3, UNK, UPF3A, USP36, UTP23, VPS13B, VPS50, VWA8, WBP4, YTHDC1, ZC3H13, ZC3H3, ZFPM2, ZFTRAF1, ZFYVE16, ZHX2, ZNF16, ZNF277, ZNF517, ZNF572, ZNF623, ZNF7, ZNF706, ZNF789, ZNF800, ZSCAN21
Column: 41598_2023_37266_MOESM2_ESM.xlsx-Table_S9-Table_S9_List_of_genes_whose_copy_number_amplitude_correlated_significantly_with_it_respective_gene_expression_as_identified_in_canine_STS
Caption: these reads were mapped against CanFam3.1 genome to obtained gene expression data (Supplementary Table **S1**)  Supplementary Tables

Paper: PMC10300023
